Paper: PMC13042764
Gene lists read by software from the paper's tables and supplementary files (Rummagene). Names were converted to human gene symbols, whatever the organism studied; row order is not kept.

Column: ADVS-13-e14886-s004.xlsx-TDP-43_targets_cell_lines-Supplementary_Table_S8_Gene_list_of_TDP-43_targets_in_human_cell_lines_for_Figure_3L
Genes (558): AARS1, AARS2, ABCA7, ABCB6, ABCB8, ABCD4, ABHD14A-ACY1, ACACA, ACE, ACHE, ACOT11, ACSF2, ACSF3, ACTL6B, ACY1, ADAMTS13, ADARB2, ADCY1, ADCY7, ADCY9, ADGRB2, ADGRL1, ADRM1, AEBP1, AGRN, AK2, AKR1A1, AKT2, ALDH3B1, ANAPC7, ANK2, ANKDD1A, ANKRD52, ANO8, AP1G1, ARAP1, ARAP3, ARHGAP22, ARHGAP32, ARHGEF19, ARHGEF25, ARHGEF7, ARHGEF9, ARL10, ARVCF, ASAH2B, ASAP3, ASPSCR1, ASXL3, ATG4B, ATP11C, ATP9B, B4GALT2, BCAS3, BCL2L13, BDH1, BECN1, BEND6, BICC1, BICRA, BMP1, BRD9, C1orf53, CACNA1A, CACNB1, CAMK2B, CAMTA1, CASTOR1, CAT, CBARP, CBFA2T2, CCDC150, CCDC157, CCDC33, CCDC57, CCDC66, CCDC78, CCNL2, CDH24, CDHR2, CDK10, CDK7, CDO1, CDON, CELF5, CELSR3, CEP152, CEP164, CEP290, CEP72, CEP83, CERS4, CFAP119, CFDP1, CHFR, CHID1, CHKB, CHRM3, CHRNA7, CHRNB3, CHURC1-FNTB, CLCN2, CNOT1, CNR1, CNST, CNTLN, CNTNAP1, CNTRL, COASY, COL22A1, COL7A1, COLEC11, COQ8B, CORO6, CORO7, CORO7-PAM16, CPNE7, CPXM1, CRAMP1, CROCC, CRTC3, CSMD2, CUL9, CUX2, CYTH1, DAB1, DAPK1, DBT, DCAF1, DDX41, DDX60L, DEF8, DENND2B, DKKL1, DLG5, DNAAF11, DNAAF9, DNAJA4, DNAJC25, DNAJC5, DNASE1, DNM1, DNMT3A, DPYSL3, DUS3L, DYRK4, DZIP1, EEF1AKMT2, EFCAB14, EFNA3, EGFL7, EHD2, EIF4G3, ELAPOR1, ELAVL1, ELAVL3, ELMOD3, EML2, EML6, EMSY, ENKD1, EP400, EPB41L1, EPB41L4A, ESYT2, ETHE1, ETV5, EXD3, EXOSC10, FAAH, FAHD2A, FAM114A2, FAM228B, FANCL, FBH1, FBLN7, FBN3, FBXL6, FKBP1B, FLOT1, FMC1, FNTB, FRMD4A, FRMD4B, FYN, G2E3, G3BP1, GALE, GATA4, GATD1, GBA2, GDI1, GFRA3, GGA3, GMIP, GNB1L, GNB3, GNG12, GOLGA6L4, GPI, GPR173, GPSM2, GPT2, GRAMD1A, GRIP2, HAUS2, HCFC1, HDAC6, HDGFL2, HDX, HECTD3, HERC6, HFE, HID1, HINT1, HM13, HMGXB3, HP1BP3, HPCAL4, HS6ST3, HSCB, HSF4, ICA1, IFRD2, IFT122, IGSF21, IGSF9, INPP5J, INPPL1, INSR, INTS11, IQCE, IQGAP3, IQSEC1, IRF7, ISL2, ISYNA1, ITGA2B, ITGA3, ITPR3, JMJD7-PLA2G4B, JMJD8, KALRN, KCNIP2, KCNMA1, KCNQ2, KCNT1, KIAA0753, KIF18B, KLHL18, KMT2C, KNDC1, KRABD3, KRT7, KYNU, LARGE2, LEMD1, LHFPL2, LMBR1L, LPCAT4, LRCH3, LRP8, LRRC23, LRRC45, LRRC4C, LSS, MADD, MAEA, MAN2A2, MAN2C1, MANBA, MAP4K5, MAPK11, MAPK12, MAPK8IP3, MAST1, MATK, MCCC2, MED13L, MEIS2, MFSD12, MGAT1, MGAT5B, MICAL1, MICAL3, MIPOL1, MMS19, MNAT1, MOSMO, MRC2, MRM2, MTA1, MTRR, MTSS2, MYL12A, MYL5, MYO18A, MYO19, MYO1C, MYO9B, MYT1, MYT1L, NAA60, NADSYN1, NAGPA, NARS2, NAT14, NBEAL2, NBPF1, NBPF11, NBPF15, NDOR1, NECAB2, NFATC3, NIN, NISCH, NOTCH4, NPEPL1, NPIPB4, NPLOC4, NPRL2, NR2C2AP, NRCAM, NRG1, NSD1, NSMCE4A, NUP188, NYNRIN, OBSCN, OGDHL, OGFOD2, ONECUT1, OSBPL7, PABIR3, PAK3, PALM, PAM, PAOX, PCBP3, PCDH11X, PDCD6, PDE2A, PDE6B, PDE9A, PDXDC1, PEX6, PEX7, PFKP, PHF2, PHYKPL, PIGY, PKD1, PKN1, PLA2G4B, PLCB2, PLCB4, PLCD1, PLD5, PLEKHA6, PLEKHH1, PLSCR3, PLXNB3, PMFBP1, POLG, POLR3GL, PPARD, PPOX, PPP1R12C, PRELID3A, PRKAR1B, PRKCZ, PRPF39, PRPF40B, PRR14, PRUNE2, PSD, PTH1R, PTK2, PTN, PTPRD, PTPRG, PTPRM, PTPRN2, PXDN, PYURF, R3HDM4, RAB20, RAB40B, RABGEF1, RALGAPA2, RALGDS, RAP1GAP, RAPGEF1, RASSF8, RCE1, REEP4, REEP6, RELL2, RELN, RET, RETSAT, RFC1, RGL1, RGS12, RIT2, RLIG1, RNF115, RNFT2, RNPEPL1, ROBO1, ROBO3, RORA, RPS6KA4, RPUSD4, RSF1, RUSF1, RWDD1, RXRA, SBF1, SCAMP5, SCFD2, SCUBE3, SCYL3, SEC14L1, SEC31B, SEMA3F, SEMA5B, SEMA6C, SEMA6D, SETD5, SETMAR, SFXN2, SH3GLB2, SHANK1, SHANK3, SHC3, SHROOM3, SIPA1L3, SIX5, SKIC2, SLC12A4, SLC16A9, SLC22A17, SLC24A3, SLC25A22, SLC35F6, SLC37A1, SLC39A13, SLC48A1, SLC4A10, SLC9B2, SLC9D1, SLIT3, SMARCC2, SMARCD3, SORBS3, SPATA20, SPATA6, SPEG, SPEN, SPPL2B, SREBF1, SRRM3, ST7, STARD4, STK16, STK38, STMN2, STRA6, STUB1, STXBP2, SUN1, SYN3, SYNJ2, SYT7, TAF1, TBC1D2B, TCEA2, TCEAL1, TCF25, TCFL5, TENM3, TENM4, TET3, THBS3, TM6SF2, TMC6, TMEM117, TMEM132A, TMEM175, TMEM94, TNRC18, TOE1, TOGARAM1, TP53I11, TPCN2, TPD52L2, TPST1, TRAF3, TRAPPC12, TRIM66, TRIO, TRPC1, TRRAP, TSPOAP1, TTC17, TULP3, UAP1L1, UBA1, UBASH3B, UBE2Q2, UBXN2B, ULK1, UNC13A, UNC13B, UNC5B, UNK, UPF2, UPP1, USP13, USP3, USP31, USP36, VHL, WASHC1, WASL, WDFY2, WDR35, WDR37, WDR90, WHRN, XPO4, XYLT2, YIPF6, ZBTB14, ZDHHC11, ZDHHC11B, ZER1, ZFHX3, ZFP91, ZFTA, ZGPAT, ZHX3, ZMYM6, ZNF180, ZNF195, ZNF254, ZNF276, ZNF320, ZNF382, ZNF420, ZNF532, ZNF544, ZNF598, ZNF600, ZNF678, ZNG1F, ZSWIM8

Column: ADVS-13-e14886-s004.xlsx-cervical_spinal_cord-Supplementary_Table_S8_Gene_list_of_aberrant_splicing_genes_in_cervical_spinal_cord_for_Figure_4I
Genes (784): AACS, AARS1, ABCA2, ABCA8, ABCB8, ABCB9, ABCC5, ABCG2, ABHD12, ABHD17A, ABI1, ACACA, ACAP3, ACAT2, ACSL1, ACSS2, ACTN2, ACYP1, ADAM15, ADAMTSL2, ADAP1, ADCY5, ADGRB1, ADGRL1, AFDN, AFF3, AGAP1, AGPAT1, AGRN, AHDC1, AJAP1, AKAP6, AKAP7, AKAP8L, AKAP9, AKT3, ALKBH4, ALMS1, AMOT, AMOTL2, ANK3, ANKEF1, ANKRD11, ANKRD13B, ANKRD13D, ANKRD18A, ANKRD36C, ANKS1A, ANKS1B, ANKS3, ANKZF1, ANO10, ANO2, AOC3, APBB1, APBB2, APOD, APOE, AQP4, ARAP3, ARFGAP1, ARFGEF3, ARHGAP21, ARHGAP22, ARHGAP23, ARHGAP32, ARHGAP33, ARHGEF10, ARHGEF2, ARHGEF37, ARHGEF7, ARIH2, ARL5A, ARPC4, ARPC4-TTLL3, ARPP21, ARVCF, ASPHD1, ATOH8, ATP11A, ATP2C1, ATP6V0A1, ATP7B, ATP8A2, ATP9B, ATXN1, ATXN7L1, B3GAT1, BAALC, BAIAP2, BAZ2B, BEST1, BICD2, BIN1, BLCAP, BLM, BPTF, BRD1, BRF1, BTBD8, BTBD9, BTNL9, C10orf90, C14orf132, C16orf95, C1QTNF6, C1orf198, C2CD2, C2orf80, CABLES1, CACNA1A, CACNA1B, CACNA2D1, CAMK2D, CAMKK2, CAMSAP1, CAMTA2, CAPN3, CARNS1, CASKIN1, CATSPERG, CBX7, CCAR1, CCDC146, CCDC85C, CCDC88A, CCDC92, CCNI, CCNL2, CCNY, CD22, CD46, CD81, CDC42BPB, CDH8, CDHR3, CDK18, CDON, CECR2, CEMIP2, CEP170B, CERCAM, CES4A, CFAP54, CGNL1, CHCHD6, CHD7, CHN2, CIT, CLASP2, CLASRP, CLDND1, CLEC3B, CLIP4, CLMN, CLMP, CLN8, CNKSR3, CNN3, CNNM2, CNNM3, CNTN2, CNTNAP2, CNTNAP5, COASY, COBL, COBLL1, COL16A1, COL18A1, COL22A1, COL5A3, COL9A2, COLGALT2, COPE, COPS7A, CPT1C, CRTC1, CSAD, CTDSP1, CTIF, CTNND2, CTSA, CTU2, CUEDC1, CYTH1, D2HGDH, DAB2IP, DBNDD2, DDHD1, DGCR2, DGCR8, DGKD, DGKH, DGKQ, DGKZ, DGUOK, DHCR24, DIP2A, DIP2C, DIPK2B, DIS3L2, DIXDC1, DLC1, DLG2, DMBT1, DMD, DMPK, DNAAF9, DNAH17, DNAJC19, DNM3, DNMT3A, DOC2B, DOCK3, DOCK6, DOCK9, DOK1, DOT1L, DPP6, DPYSL2, DTNA, DTNB, DTX4, DYSF, EDC4, EGFL7, EIF4G1, ELAPOR2, ELAVL3, ELMO1, ELN, EML2, EML5, ENOX1, ENPP6, ENTPD3, EPAS1, EPB41L1, EPB41L3, EPHA10, EPN1, ERC1, ERG, ESYT2, EVI5L, EVL, EXOC7, EXOG, FAIM2, FAM124A, FAM131B, FAM13C, FAM193B, FAM20C, FAM222A, FAM234A, FANCA, FASTK, FAT3, FBXL16, FBXL19, FBXL7, FBXO21, FBXO31, FBXW4, FCHO1, FCHSD2, FDFT1, FEZ1, FGFR1, FGFR2, FGFR3, FLNB, FLYWCH1, FMNL2, FNIP1, FOLH1, FRMD4B, FRYL, FTH1, FXYD6, FXYD6-FXYD2, GAB1, GABBR1, GARNL3, GAS7, GASK1B, GATAD2A, GEMIN8, GJB1, GLDN, GNAS, GOLGA8A, GPIHBP1, GPR155, GPR158, GPR176, GPSM1, GPSM2, GRB10, GREB1, GRID1, GRIK4, GRIK5, GRM3, GRM4, GSN, GTF2A1, GTF2I, GUCY1A2, HAPLN2, HCFC1, HDAC9, HDGF, HDGFL3, HECTD4, HECW1, HECW2, HEPACAM, HID1, HIF3A, HIP1, HIP1R, HNRNPA2B1, HS6ST2, HYDIN, IGSF21, IGSF8, IKZF4, INO80E, INPP4B, INPP5F, INTS1, IQCE, IQSEC1, ITGA2, ITGB1BP1, JAKMIP3, JAM3, JMJD1C, JMJD7, JMJD7-PLA2G4B, JPH1, JPH4, KANSL1, KAT2A, KAZN, KCNK1, KCNQ4, KEL, KHDRBS2, KIF1C, KIF5C, KIF6, KIRREL3, KLC1, KLF13, KLHL3, KMT2A, LAMA3, LAMA5, LANCL1, LARGE1, LARP4B, LDB3, LDLR, LDLRAD4, LDLRAP1, LGR5, LIPE, LMO7, LMTK1, LPAR1, LPGAT1, LRRC20, LRRC24, LRRC4B, LRRC7, LSM14A, LSM14B, LSS, MACF1, MACROD2, MACROH2A1, MAGI2, MAP3K10, MAP3K11, MAP4K4, MAP7, MAPK10, MAPK8IP1, MAPK9, MAPKBP1, MAPRE1, MAST3, MBD5, MBOAT1, MBP, MCF2L, MCF2L2, MCM3AP, MCOLN1, MDGA1, MECP2, MEIS1, MFSD6, MGLL, MICAL3, MLC1, MLLT6, MPDZ, MPP2, MPRIP, MRI1, MTCL1, MTCL2, MTERF4, MTHFD2L, MTRR, MTUS2, MVD, MYH7B, MYO15B, MYO18A, MYO1D, MYRF, NACAD, NADSYN1, NAPEPLD, NBEAL1, NBPF12, NBPF8, NCAM2, NCKAP5, NDE1, NDRG1, NDRG2, NECTIN1, NEDD9, NELFB, NELL1, NEURL4, NFASC, NFIX, NINJ2, NIPA1, NIPAL3, NKD1, NOL4L, NPFFR1, NPLOC4, NPRL3, NR2F2, NRCAM, NRXN2, NRXN3, NSD3, NSUN6, NUMA1, NUSAP1, OCIAD1, OGA, OLFM1, OLFM2, OSBP2, OSBPL5, OTUD7A, OTUD7B, PAAF1, PABIR3, PABPC1, PACS2, PALD1, PALS1, PAQR4, PARD6A, PARVG, PAXIP1, PCBP3, PCLO, PCNT, PCNX3, PCYT1B, PCYT2, PDE1A, PDE1C, PDE4B, PDE4D, PDE6B, PDE8A, PDGFA, PDGFRB, PDIA2, PDPK1, PDZD2, PELP1, PEX5L, PGAP2, PGRMC1, PGS1, PHACTR3, PHIP, PHLDA3, PHLDB1, PHLPP1, PIAS4, PIEZO2, PIK3C2B, PILRB, PIP4K2A, PIP5K1C, PKD1, PLA1A, PLA2G4C, PLCL1, PLEKHA1, PLEKHA6, PLEKHG1, PLEKHG3, PLEKHH1, PLEKHM3, PLXNB3, PNRC1, POGZ, POLR3H, POM121, POMT1, PORCN, PPEF1, PPFIBP1, PPM1F, PPP1R12C, PPP1R16B, PPP1R3F, PPP2R1B, PPP2R2C, PPP6R2, PRCP, PRKCZ, PRPF40B, PRR13, PRR29, PRR5L, PSMC3IP, PTCH1, PTCHD4, PTGDS, PTGES2, PTGES3, PTPA, PTPN4, PTPRB, PTPRD, PTPRF, PTPRK, PTPRR, PVRIG, PXK, QSOX1, RAB11FIP4, RAB40B, RADIL, RAI14, RALGPS1, RAPGEF4, RAPGEF5, RASGRF1, RASGRF2, RBM4B, RCAN1, RCC1, REPS2, RERE, RGL4, RGS11, RGS3, RGS5, RGS6, RILPL1, RIMS2, RNF144A, RNF152, RNF220, RNPC3, RPAP2, RPS6KA2, RRP1, RSPO2, RTEL1, RUFY2, RUNDC3A, RUSC2, S100A13, S100A6, S100B, SAMD4B, SAP30BP, SASH1, SBF1, SEMA3G, SEMA6A, SEMA6B, SET, SEZ6L2, SGSM1, SH3BGRL, SH3GLB2, SH3PXD2A, SH3TC2, SHANK3, SHC2, SHFL, SHROOM2, SIK3, SKAP2, SLC13A3, SLC1A2, SLC24A2, SLC24A5, SLC25A13, SLC25A29, SLC29A4, SLC35E2B, SLC35E3, SLC44A1, SLC5A11, SLC66A1, SLC6A6, SLC6A9, SLC7A5, SLC7A6, SLC9A3, SMAD7, SMPD4, SNPH, SNRPN, SNURF, SNX27, SNX29, SNX32, SORCS2, SORL1, SPATA13, SPATA20, SPG7, SPHK2, SPIN1, SPINDOC, SPOCK1, SPRED2, SPTAN1, SRCIN1, SREBF2, SRGAP3, ST18, ST3GAL4, STAG3, STK39, STMN2, STON1, SUN2, SYMPK, SYNE1, SYNJ2, SYTL2, TAF4B, TANC2, TARS2, TBC1D13, TBC1D17, TBC1D5, TBCEL, TCEAL4, TCHP, TCP11L1, TDRD9, TF, TFEB, TGM2, THOC1, THSD7A, TIE1, TJAP1, TLE1, TLE2, TLE5, TMC7, TMCC2, TMEM108, TMEM139, TMEM144, TMEM151B, TMEM184B, TMEM259, TMEM38B, TMEM44, TMEM59, TMEM63A, TMEM8B, TNFRSF21, TNPO2, TNS1, TOM1L2, TPD52, TPPP, TRAK2, TRIM41, TRIM58, TRIM62, TRIO, TSC1, TSC2, TSPAN1, TSPAN3, TTBK1, TTC7A, TTC7B, TTLL11, TTN, TTPA, TTYH1, TTYH2, TUBB4A, TULP4, TYSND1, UBA1, UBA3, UBAP1L, UBE2V1, UBE4B, UNC13C, UNKL, USF1, USH1C, USP31, USP45, USP54, VAPB, VIRMA, VPS29, VPS9D1, VWA7, VWF, VXN, WARS1, WASF1, WDR27, WIZ, WNK1, WWC3, XRCC3, XRRA1, YTHDF1, YWHAZ, ZACN, ZBTB17, ZC2HC1C, ZC3H18, ZDHHC11B, ZFHX4, ZFP41, ZFR2, ZMIZ1, ZMYND8, ZNF138, ZNF141, ZNF160, ZNF254, ZNF276, ZNF324B, ZNF362, ZNF395, ZNF418, ZNF462, ZNF518B, ZNF536, ZNF573, ZNF580, ZNF611, ZNF704, ZNF710, ZNF76, ZNF780A, ZZEF1

Column: ADVS-13-e14886-s004.xlsx-lumbar_spinal_cord-Supplementary_Table_S8_Gene_list_of_aberrant_splicing_genes_in_lumbar_spinal_cord_for_Figure_4I
Genes (593): AASS, ABCA10, ABCA2, ABCA3, ABCA8, ABCC1, ABCG2, ABHD17A, ACAP3, ACER2, ACOX3, ACSL5, ADAM15, ADAMTS18, ADAP1, ADAR, ADCY1, ADCY3, ADCY5, ADGRB1, ADGRB3, ADGRV1, AFMID, AGAP1, AGAP6, AGO2, AGPAT4, AKAP9, ALMS1, AMOTL2, AMPD2, ANK2, ANKRD11, ANKRD13B, ANKRD36C, ANKS1B, ANLN, ANXA9, APBA2, APLP1, APOE, APPL2, AQP4, ARAP1, ARFGEF3, ARHGAP23, ARHGAP32, ARHGAP33, ARHGEF25, ARHGEF37, ARHGEF7, ARIH2, ARNT2, ARPC4-TTLL3, ARPP21, ASCC1, ASPHD1, ATL3, ATOSA, ATP11A, ATP5PB, ATP8A1, ATP9B, B3GAT1, B4GALNT4, BAIAP2, BCAR1, BEND7, BEST1, BET1L, BIN1, BMP8A, BRAT1, C10orf90, C18orf54, C1orf198, CABIN1, CACNA1B, CALN1, CAPN3, CARNS1, CBFB, CCDC159, CCDC7, CCDC74B, CD22, CD44, CD47, CD81, CDC42BPA, CDK18, CDK2AP2, CDK5RAP2, CDKL3, CDR2L, CELF5, CELSR2, CERCAM, CFAP119, CFAP206, CFAP43, CGNL1, CHCHD6, CHD7, CHERP, CHN2, CLDN11, CLDND1, CLEC16A, CLEC3B, CLHC1, CLMN, CLPB, CMIP, CMTM5, CNBP, CNN3, CNTFR, CNTN1, CNTN2, CNTNAP2, COASY, COCH, COL16A1, COL18A1, COL4A5, COL9A3, COX7B, CTC1, CTNNA2, CTNND2, CTTNBP2, CUEDC1, CYTH1, DBNDD2, DCLRE1C, DDR1, DEAF1, DENND4B, DGKD, DHCR24, DHDDS, DHX58, DIPK2B, DLG2, DMBT1, DMD, DMXL1, DNAAF9, DNAH1, DNAH17, DNAH9, DNAJC10, DNHD1, DOCK3, DOCK5, DOCK9, DPYD, DRC8, DST, DTNA, DTNB, DTX4, DYNC1LI2, ECPAS, EDN3, EEIG1, EFS, EGFL7, ELAPOR2, ELFN2, ENG, ENPP2, ENPP6, EPAS1, EPB41L3, EPN1, ERBB2, ERC1, EVI5L, EVL, EZH1, FAAH, FAM120AOS, FAM131B, FAM13C, FAM193B, FAM222A, FANCA, FBXW4, FCHO1, FEZ1, FGFR1, FGFR2, FGGY, FLT1, FLVCR2, FLYWCH1, FMNL2, FRMD4B, FRYL, FSD1L, FTO, FUZ, FYRD1, GAK, GFAP, GIGYF1, GJB1, GOLGA8A, GON4L, GPHN, GPIHBP1, GPM6B, GPR35, GPSM2, GRAMD4, GRB10, GSN, HAPLN2, HDAC4, HDAC7, HIF3A, HIP1, HIP1R, HLCS, HOXD1, HSP90AB1, HSPA4L, HYI, IAH1, IFT172, IL18R1, IL4R, IMPDH1, INF2, INPP1, INPP5A, INPP5F, INSR, ITGA2, ITGAL, IVD, JAKMIP3, KCNH3, KCNK1, KEL, KIAA1671, KIF1A, KIF5C, KLF13, KSR1, LAMA3, LARP1, LAS1L, LDB3, LDLRAP1, LEMD2, LETM1, LHPP, LINGO1, LIPE, LMF1, LMTK1, LPIN3, LRP2, LRRC40, LRRC4B, LSM14A, LSS, LYSMD4, MACROH2A1, MAGI2, MAN2A2, MAP3K10, MAP4, MAP4K4, MAP6D1, MAP7D1, MAPK10, MAPK9, MAST3, MATR3, MBP, MCF2L, MDGA1, MDH2, MDN1, MEGF10, METRN, MIA2, MICAL3, MICALL1, MINDY1, MITF, MLLT6, MLYCD, MMAB, MMD2, MOB3B, MOG, MPP2, MPRIP, MRPL48, MSH6, MTCL1, MTFR1L, MTSS2, MTURN, MTUS1, MVD, MYL6, MYO15B, MYO18A, MYO1D, MYO9B, MYRF, MYSM1, NASP, NBAS, NBPF1, NBPF15, NBR1, NCKAP5, NCOR2, NDE1, NDRG1, NDRG2, NDST1, NDUFS2, NECAB2, NFASC, NFIX, NINJ2, NIPA1, NIPAL3, NKAIN2, NOSTRIN, NRBP2, NRXN2, NSD1, NTNG2, NTRK2, NUBP2, OCIAD1, OGFRL1, OGG1, OSBP2, OTUD7B, PAAF1, PABPC1, PACS2, PAK3, PAQR4, PARVG, PBXIP1, PCBP4, PCDHGB5, PCGF5, PCSK6, PCYT2, PDE1C, PDE4B, PDE6B, PDIA2, PDXDC1, PDXK, PDZD4, PEX5L, PHACTR3, PHF2, PHYKPL, PIAS4, PICALM, PIP5K1C, PKD1, PKMYT1, PKP4, PLA2G6, PLAAT3, PLCH2, PLEKHA6, PLEKHH1, PLEKHH2, PLP1, PLXNA3, PLXNB3, PLXND1, PMEPA1, PNISR, POGZ, POM121C, PPP1R16A, PPP1R16B, PPP2R2A, PPP2R2C, PRCC, PRKCZ, PRKX, PRMT7, PRR5L, PSME3IP1, PSRC1, PTCH1, PTDSS2, PTGDS, PTPRB, PTPRK, PVRIG, PXK, QTMAN, QTRT1, RAB11FIP4, RAB40B, RABGEF1, RAI14, RALA, RALGDS, RALGPS1, RAP1GAP, RAPGEF1, RASGRF1, RASGRF2, RASGRP3, RASIP1, RASSF2, RCAN1, RELL1, RERE, RGMA, RGS11, RGS3, RGS8, RHBDL2, RHOT2, RNF144A, RNF220, RPS16, RPS6KA2, RPS6KA5, RPS7, RUNDC3A, RYR3, S100A6, S100B, SAMD4A, SASH1, SAT1, SATB2, SBF1, SCAF1, SELENOO, SEMA4C, SEMA6A, SEMA6B, SERINC1, SERPINI1, SET, SGK1, SGMS1, SGSM2, SH2B1, SH3BGRL, SH3GL3, SH3GLB2, SH3PXD2A, SH3TC2, SHANK3, SHFL, SHPK, SHROOM2, SHROOM4, SHTN1, SIK3, SLC1A2, SLC22A23, SLC24A2, SLC25A29, SLC2A11, SLC38A2, SLC44A1, SLC45A3, SLC5A11, SLC61A1, SLC6A6, SLC6A9, SLC9A8, SMARCA2, SMARCC1, SMG5, SMG9, SMTN, SNCB, SORBS1, SORCS2, SPATA13, SPATA6, SPDL1, SPECC1, SPPL3, SRCIN1, SRGAP3, SRRM1, SSBP3, ST18, ST6GAL1, STAG3, STARD9, STAT2, STK32B, STMN2, SUMO1, SYNDIG1, SYNE1, SYNJ2, SYTL2, SZT2, TANC1, TANC2, TBC1D12, TBC1D32, TBC1D4, TCEAL4, TCERG1, TCHP, TFEB, TJAP1, TLE2, TLE4, TM7SF2, TMCC2, TMEM139, TMEM144, TMEM151A, TMEM175, TMEM178A, TMEM184B, TMEM63A, TMTC2, TNFRSF21, TNRC6B, TNS1, TPCN1, TPD52L2, TRAF3, TRAK1, TRIM41, TRIM46, TRMT44, TSC2, TTBK2, TTC7B, TTLL11, TTLL3, TTLL7, TUBA1A, TYK2, UAP1L1, UBAP1L, UGT8, UNKL, UPRT, USH1C, USP31, USP33, USP54, VEGFA, VPS29, VWF, WARS1, WDFY2, WDR27, WNK1, XAF1, YEATS2, YTHDF1, ZBTB20, ZBTB47, ZBTB7B, ZC3H4, ZC3H7B, ZDHHC14, ZDHHC20, ZEB2, ZFR2, ZMYND8, ZNF142, ZNF324B, ZNF536, ZNF609, ZNF655, ZNF704, ZNF81

Column: ADVS-13-e14886-s004.xlsx-WTC11-Supplementary_Table_S8_Gene_list_of_genes_containing_novel_junctions_after_siTDP-43_in_WTC11_for_Figure_S7B
Genes (97): AARS1, ACTL6B, ADCY1, ADGRL1, AGRN, AP1G1, ARHGAP32, ASXL3, ATG4B, CACNA1A, CAMK2B, CBARP, CDK7, CDO1, CELF5, CELSR3, CEP290, CHRNB3, DAPK1, DNAAF9, DNASE1, DNM1, DYRK4, EEF1AKMT2, EIF4G3, ELAPOR1, EP400, EPB41L1, EPB41L4A, ETV5, EXD3, FBH1, FBN3, G2E3, G3BP1, GRAMD1A, HDGFL2, IGSF21, IQCE, ITGA3, KALRN, KCNIP2, KCNQ2, KIAA0753, KLHL18, LRCH3, MADD, MAST1, MED13L, MICAL1, MYL5, MYO18A, MYO1C, NADSYN1, NAGPA, NECAB2, NPEPL1, NSMCE4A, NUP188, NYNRIN, ONECUT1, PDE9A, PFKP, PHF2, PIGY, PRELID3A, PSD, PTPRD, PTPRN2, PXDN, PYURF, RAB40B, RALGAPA2, RLIG1, RORA, RSF1, SCAMP5, SEMA6D, SETD5, SLC35F6, SPEG, STMN2, SYT7, TET3, TMEM132A, TMEM175, TRAPPC12, TRRAP, TSPOAP1, TULP3, UBASH3B, UNC13A, UNC13B, UPP1, USP36, WASL, ZNF254
